Paper: PMC10303858
Source: Rummagene, which extracts columns of genes from supplementary tables. Genes are given as human symbols even where the study used another organism, and not in the table's order.

Column: 13229_2023_Article_554.pdf-9-Gene_name
Genes (9): PDE3B NTM OPCML MAPK8 WLS ZNF780B DLGAP1 MARK1 ANKHD1-EIF4EBP3

Column: 13229_2023_554_MOESM1_ESM.xls-Table_S3_Deneault_sample_information-Gene
Caption: L**1**  Additional file 1: Table S1. Sequencing information. Table S2. Velmeshev sample information. Table S3. Deneault sample information. Table S4. Blood sample information. Table S5. BAM metrics
Genes (10): SCN2A ASTN2 ATRX CHD8 AFF2 CACNA1C DLGAP2 ANOS1 TENM1 KCNQ2

Column: 13229_2023_554_MOESM3_ESM.xls-Table_S10_DE_L1_statistics-Group; 13229_2023_554_MOESM5_ESM.xls-Table_S13_Upregulated_L1_-_gene_pairs-Tissue_KO_gene
Caption: L1PA subfamilies. A total of 128,506 L1HS and L1PA fragments are annotated in RepeatMasker [**3**]  Additional file 3: Table S8. Velmeshev expressed FL L1. Table S9. Deneault expressed FL L1. Table S10. DE L1 statistics
Genes (11): TENM1 CFP SCN2A ASTN2 CACNA1C KCNQ2 DLGAP2 CHD8 AFF2 ATRX ANOS1

Column: 13229_2023_554_MOESM6_ESM.xls-Table_S19_Anticorrelated_genes-Anticorrelated_genes_overlapping_SFARI_genes_and_genes_highly_expressed_in_adult_brain_and_genes_specific_for_cell_types
Caption: genes. There are about 10 negatively correlated genes in each of the three samples (SRR292**6**)  Additional file 6: Table S19. Anticorrelated genes overlaps. Table S20. Anticorrelated genes statistics. Table S21. Total FL L1HS-PA overlaps. Table S22. Total FL L1HS-PA statistics
Genes (31): KCNIP4 MED12L DLGAP1 MEF2C DCLK1 MARK1 LSAMP LRRC4C SLC24A2 VSTM2B MAP2 DLG2 HECW2 OXR1 CSMD1 CA10 MAGI2 GPHN PCDH11X CADM2 NCAM1 RYR2 SPOCK1 OPCML OTUD7A MAPK10 PLCL1 MBD5 IQCJ-SCHIP1 DOCK3 ZNF385D

Column: 13229_2023_554_MOESM6_ESM.xls-Table_S21_Total_FL_L1HS-PA_ove-Gene_name
Genes (605): SELENOP MYO1D CDK17 LY96 GRM7 CACNA2D3 USP15 SRRM4 NEK1 PRICKLE2 ATP8A2 MLIP SLC44A5 RIMS2 FAM78B CADPS STEAP1B CLASP2 PRKD1 KYNU MACROD2 CYP4X1 GRIK2 ALDH1A2 SP140L DLGAP2 RIMS1 ANKIB1 PDE4DIP TRAPPC9 CSRNP3 RPS6KC1 SHTN1 CD38 FRYL KDM4C CCSER1 ANKRD30BL DECR1 CCDC3 ERBB4 DAB1 CTNNA3 KCNIP4 ZFYVE16 VPS13B CCNY CHRNA7 DOK6 ZNF728 PTGFR USP9Y SKAP2 SWT1 ITGA2 IQCJ-SCHIP1 UNC13C GRID1 ATP2B2 HEPH SYNPR EVC2 PIBF1 KCNH8 CACNA1C GABBR2 RAB3IP MET TMEM87A TRDN PLCL1 FGGY DLG2 CDH8 SNX30 NEDD9 DNAH3 SH3GL2 DRC11 HECW2 ABHD6 IL18R1 ZNF385B GNA14 UBR5 CALN1 SLC1A1 SLC15A2 KIAA1549L TRPS1 NSDHL CAMTA1 EIPR1 PDS5B PDE3B PPP2R3A PARM1 ARHGEF9 PCLO NLGN1 UNC80 MARK1 ADAMTS6 DIO2 SYNE1 FGF13 KCNB2 LYPD6 NTM PCDH15 KSR2 USP53 PLD5 EPHA6 COL28A1 FAM135B FREM1 SLC39A12 KLHL2 BAZ2B ITFG1 NPAS3 PGR CCDC150 EDIL3 FRMD5 COL21A1 SCN11A ARHGEF3 RASGEF1B ZNF804A MCF2 RANBP17 DACH2 CDH18 PTPDC1 PHACTR2 MSH4 PDE1A SMAP2 HMCN1 ANTXR2 LHFPL3 TMLHE XKR6 TOX TBC1D5 FRMD4B PRRG1 OTUD7A ENOX2 ARHGAP32 TRPM3 SH3GL3 PDGFRA ESR1 SP140 CLVS1 RBFOX1 RUNX1 DMXL2 PAPSS1 SETBP1 C1GALT1 SV2C PHIP KATNAL1 LRBA ZNF567 CNTNAP3 AUTS2 CTNND2 RYR2 TFPI RTTN SYN2 SLC25A43 FAT3 PDE1C MCCC2 NRXN1 ZNF519 CAMK4 TMEM132D PATJ SNTG1 NEK7 PSMA1 CAV2 NRG1 HDAC8 RCAN2 ANKRD44 GPR158 RBMS3 SLC22A15 PRUNE2 RAB28 SLC4A4 KIAA1217 GPR83 HS6ST3 PXDNL CASK STAT4 BCAR3 ZNF267 NEK11 MARCHF1 GUCY1A2 CHRM3 SYT16 DST LSAMP ZNF626 PLEKHH2 RTN1 ERBIN ACVR1C EFHC2 COL24A1 CSMD1 FRK SHISA9 ANK3 MBD5 CADM2 PHEX COL8A1 DSCAM FAM153A AOAH HOMER2 IMMP2L PRSS23 STK31 NEGR1 DDAH1 ELF1 CLDN11 NR3C2 ABCA13 SV2B EPB41L4A TRHDE SYNDIG1 AGTPBP1 EFR3A SORCS3 CNGB3 SPHKAP AGPAT4 SPARCL1 PIEZO2 INTU CNTN4 CDH12 FANCL ZNF521 SNTB1 HSD17B4 DGKB TRPC5 KLHL32 TFEC KDM7A PALM2AKAP2 MTMR2 ADAM22 ACSS3 EPC2 ATP10B WASF1 DIAPH2 SLC39A8 NCKAP5 GABRA2 CPNE4 ZFYVE9 CDH13 DIXDC1 COL14A1 SPAST PCDH9 CENPP SCFD2 FHIT ARFGEF2 AGBL4 SOX5 GAS2 GPHN BBX KDM6A DMGDH SNTG2 COL4A5 HPSE2 TPO NRXN3 ST6GAL1 IL1RAPL2 IL33R GALNT13 SRGAP2B PTH2R BNIP3L CD163 ENPEP SHROOM3 EXOC6B LRP2 OSBPL10 TSHZ2 ARHGAP42 ZBTB20 CPED1 LANCL1 GPC6 DPYD DOCK2 DOCK4 GLRA3 GRIA1 COL19A1 NEXMIF NHS PCDH11X ZBBX IGSF1 DTNA TRPC6 PTEN CTNNA2 USP45 TLCD4 ENPP6 GALNT5 NKAIN3 ITPR2 PLCH1 PRR16 EMCN PCDH11Y SLC16A2 PHKA1 SCAI TENT5A PPM1E STK33 GSTM5 FRMD3 ADK HERPUD2 OTUD7B STXBP5L DLGAP1 DCLK1 SLFN12L DPP10 MSR1 DISC1 AFF2 PRKCQ SEMA5A PARD3B THRB GRM5 CDK14 UNC79 GOLIM4 COL22A1 ACER3 ANKRD36B SVOP ATRX IPCEF1 SLC35F3 FREM3 RNF150 UTRN SPOCK3 ROBO2 ASAH2B ANKRD55 ANKRD45 ZMAT4 GABRB1 SLC22A2 SLC24A2 CNTN6 RGS7 RELN KCNS3 THSD7A CNTNAP2 MCM9 TECTA LARGE1 AKAP13 ANKS1B NLGN4Y USH2A AGMO LMO7 KIF6 FBXL2 PHLDB2 ASIC2 PTPRT DIPK1A DNAH7 NOS1AP UNC5C IQCH DPP6 ADGRV1 CNTNAP5 PLCB4 ATP8B4 DOCK8 SLC4A10 ANKFN1 MARCHF3 SAMD12 NBEA LHFPL2 MAP2 MGST1 RICTOR TMEM64 MOXD1 RPH3A VAV3 WDR19 NSUN6 F13A1 ACSL6 THSD4 ITGAM PDE8A VSTM2B PLCXD3 PDE10A RPS6KA6 NELL2 NXPH1 NRCAM FGD4 SLCO1A2 PLCB1 GLRA2 P2RY14 ZNF385D GLIS3 RDX MAOA GDAP1 TLR6 SRGAP3 NKAIN2 NEO1 ME1 ST8SIA5 HEXB ELP4 MAGI1 FGF12 LANCL3 RPS6KA2 CNTN5 KCNQ5 RAP1GDS1 NEBL MALRD1 SUSD4 ATP8B1 INTS12 OPRM1 KCNJ3 PCSK2 LAMA2 FOXP2 HTR2C OR2L13 AR SCP2 ICA1 SYT1 CHRM2 FAM185A TTL CYP2C8 THSD7B TACR3 TUSC3 MDGA2 CNKSR2 PPP1R1C SLC30A10 DNAH6 LNPK PKP4 CARS2 LRRC63 GRIP1 CFI MYO16 RSPO2 LDLRAD4 ARHGAP15 ADAMTS18 PRMT8 KATNAL2 RFX3 ELAPOR2 MGAT4C FRMPD4 NAALADL2 SLC2A13 HPGDS SLC9A9 CADPS2 ASTN2 COL25A1 OPHN1 GOT1 P4HA1 F8 MED12L SLC12A6 TLR1 RGS6 RAB3C MEF2C CCDC141 LPL FRAS1 PYHIN1 CDC42SE2 SLC35F4 ABCD2 TBC1D32 TMEM132B TWIST1 SPATA7 LRFN5 CMTM8 SUGCT TBX18 CA10 NELL1 ATP7B LINGO2 PTCHD1 RIPOR2 CNTLN MUSK CDH9 AMPD3 FAM81A SH3TC2 NAV2 NDST3 PON3 EPHB1 HS3ST4 PACC1 SPON1 RYR3 GRID2 GABRG3 LEPR SGO2 GRIK4 GPC5 FUT8 PLD1 SNX29 RGS17 PTPRR SVEP1 JAM3 DYNC1I1 PRDM5 MIPEP GALNTL6 TMEM164 BMPR1B PAH MYO5A MAL2 POT1 ATM PRKCA CDC42EP3 PKHD1 UACA FAM149A CACNA1D PTPRD IFT80 DOCK3 NREP ZNG1B

Column: 13229_2023_554_MOESM5_ESM.xls-Table_S12_Exp_L1_-_gene_pairs_overlaps-Gene_name
Caption: a few differentially retained introns in iPSC and neurons KO for ATRX, we detected **5**  Additional file 5: Table S11. IRFinder results on single samples. Table S12. Expressed L1/gene pairs overlaps. Table S13. Upregulated L1/gene pairs. Table S14. Upregulated L1/exp gene pairs. Table S15. Velmeshev ACC FL L1/host gene correlation. Table S16. Velmeshev PFC FL L1/host gene correlation. Table S17. Deneault iPSC FL L1/host gene correlation. Table S18. Deneault Neurons FL L1/host gene correlation
Genes (155): TM2D3 CHSY3 ZNF718 PLCL1 RAD54L2 APBA1 PTPN13 CARS2 LINC02798 KCNIP4 DOCK3 CFAP20DC VPS50 ATM SUCO AUTS2 IARS1 ZNF883 PHIP CCDC90B JRKL FRMPD4 RB1 NDUFA9 SLC30A9 ZNF155 NTM SNX13 LRP2 CSMD1 SCAMP1 BIRC2 OTUD7B CCDC93 MAP2 PTPRD HGSNAT SPATA7 DBT SIL1 PRRC2C HEXB RPAP3 TTC5 FERRY3 MAP3K7 FDFT1 KIF7 ITGB1 IQCJ-SCHIP1 MED12L ADGRL3 INTU HERC2 LRP1B IGSF11 OTUD7A PAK1 PTGFRN ZNG1F MEF2C USP9Y PCDH11X ZNF780B SPARCL1 GPHN ANKHD1-EIF4EBP3 ZNG1E PHLPP1 SLC38A1 MAGI2 USP47 BRD7 DLG2 MBD5 TRPC4AP ZUP1 MRPS5 DCTN4 MYO6 MAPK10 NOPCHAP1 TSHZ2 RYR2 AKAP6 RPAP2 MARK1 SLC24A2 DECR1 KCNH1 NKAIN3 SYT1 SLC8A1 NCAM1 LRBA DEK VSTM2B EPHB1 LRRC4C SMG1 MAPK8 IGSF1 OXR1 HECW2 WFDC2 DCLK1 ZNF66 DZIP3 STXBP5L C11orf65 CFAP144 CCSER1 SLC22A15 XPR1 CA10 SHTN1 FAM228B YIPF6 AP3B1 PDE3B BCAS3 ADGRV1 ZNF385D RFX7 MYCBP2 NAV3 PACRGL METTL6 SPOCK1 SPOCK3 ZNF638 OPCML PLCB1 MKLN1 PGAP1 CDK17 CNMD WDHD1 LSAMP ELAPOR2 TRIM24 ZNF69 UBR5 FAR2 TAFA2 GLYATL2 CADM2 HECTD2 HERC1 PSMA1 P2RY14 PCNX1 ANO10 DLGAP1 ANKHD1

Column: 13229_2023_554_MOESM5_ESM.xls-Table_S13_Upregulated_L1_-_gene_pairs-Gene_name
Genes (162): ATM TSHZ2 TAFA2 YIPF6 ZNG1E SLC30A9 HGSNAT JRKL CDK17 METTL6 UBR5 FREM3 MYO6 SHTN1 MRPS5 HERC1 ZNF718 SLC22A15 HEXB DCAF12L2 TM2D3 SYT1 ZNF883 SPOCK1 VCAN CCSER1 SLCO5A1 NDUFA9 VSTM2B MARK1 KCNIP4 KCNA5 KIF7 WARS2 FAR2 NKAIN3 PCDH15 CHSY3 EPHB1 PHLPP1 TPRKB TRPC4AP MAP2 RB1 OXR1 CADM2 RPAP3 ALDH1L2 API5 CSMD1 SLC38A1 USP9Y CYB5R2 PRRC2C SPARCL1 SMG1 ZUP1 DDX18 PAK1 ZNF385D ANO10 DLG2 ZNF221 TP53I3 MAPK10 ANKHD1-EIF4EBP3 WFDC2 NAV3 SNX13 HERC2 PDE3B LRRC4C ZNF638 DBT LRP2 MYCBP2 BCAS3 SMARCA1 RAD54L2 ZNF66 HECW2 MAP3K7 ITGB1 DEK AP3B1 GASK1A DCK RPAP2 P2RY14 INTU NTM DZIP3 DLGAP1 MPHOSPH6 LRBA TTC5 OR13H1 TMC3 PHIP ADGRL3 XPR1 RFX7 SPOCK3 PTPN21 CNMD CA10 CENPE NCAM1 CYP2C8 MEF2C BRD7 MBD5 ADGRV1 PLCL1 ZNG1F CFAP20DC OPCML ZNF780B IARS1 ARHGAP6 CCDC93 BIRC2 OTUD7A CFAP144 USP47 FDFT1 PCNX1 ENTPD7 PTPDC1 BEND2 WDHD1 GPHN TMPRSS11E MEX3B LRP1B KCNH1 SLC24A2 ELAPOR2 PTPN13 DOCK3 GALR1 CARS2 TRIM24 ZNF69 STXBP5L SUCO PLCB1 IGSF11 PTGFRN OTUD7B DECR1 PTPRD MAPK8 SBSPON RYR2 FERRY3 MMP16 SIL1 APBA1 AUTS2 CRACD WLS

Column: 13229_2023_554_MOESM5_ESM.xls-Table_S14_Upregulated_L1_-_exp_gene_pairs_Velmeshev-Gene_name
Genes (45): ZNF780B ZNF385D NCAM1 VSTM2B MED12L LRRC4C ANKHD1-EIF4EBP3 SIL1 SLC24A2 PCDH11X CHSY3 DCLK1 CADM2 CSMD1 SPOCK1 OPCML ANKHD1 GPHN MAPK10 HECW2 DLG2 MAP2 KCNIP4 BCAS3 RYR2 ZNF155 MAPK8 LSAMP IQCJ-SCHIP1 PDE3B MARK1 PLCL1 DLGAP1 IGSF11 AUTS2 MEF2C OTUD7A MAGI2 OXR1 SLC8A1 LRP1B MBD5 DOCK3 NTM CA10

Column: 13229_2023_554_MOESM5_ESM.xls-Table_S15_Velmeshev_ACC_FL_L1_-_host_gene_correlation-Gene; 13229_2023_554_MOESM5_ESM.xls-Table_S16_Velmeshev_PFC_FL_L1_-_host_gene_correlation-Gene
Genes (67): DECR1 IGSF11 VSTM2B HECW2 CHSY3 OPCML FAM228B KCNH1 CA10 RB1 ZNF780B FRMPD4 KCNIP4 LSAMP HECTD2 AUTS2 PTPRD ANKHD1-EIF4EBP3 HERC1 MED12L SLC24A2 IQCJ-SCHIP1 MBD5 OXR1 SPOCK1 MAPK10 CSMD1 SIL1 SLC8A1 APBA1 BCAS3 RYR2 DCLK1 SLC22A15 MAP2 NDUFA9 LRP1B STXBP5L NCAM1 SLC38A1 METTL6 DZIP3 MEF2C NTM GPHN PLCL1 ZNF155 MAGI2 DLGAP1 NAV3 DLG2 OTUD7A SPARCL1 MAPK8 ZNF385D RPAP2 PDE3B MARK1 CADM2 HERC2 AKAP6 PHLPP1 OTUD7B LRRC4C PCDH11X DOCK3 ANKHD1

Column: 13229_2023_554_MOESM5_ESM.xls-Table_S17_Deneault_iPSC_FL_L1_-_host_gene_correlation-Gene
Genes (92): TM2D3 XPR1 ANKHD1-EIF4EBP3 SUCO ITGB1 RAD54L2 METTL6 PHLPP1 ANO10 YIPF6 SYT1 SLC30A9 IGSF1 RB1 BRD7 UBR5 HGSNAT SNX13 CCDC90B DECR1 MARK1 INTU ZNF780B WFDC2 KIF7 DCTN4 MKLN1 ANKHD1 C11orf65 ATM JRKL ZNF69 NDUFA9 PACRGL AP3B1 MYCBP2 PTGFRN FDFT1 OTUD7B TRIM24 SCAMP1 FAM228B RFX7 PRRC2C MYO6 FAR2 LRBA USP9Y PTPRD CFAP20DC EPHB1 USP47 SPOCK3 HEXB ELAPOR2 SMG1 BCAS3 SPATA7 ZNF66 POU6F2 LRP2 FERRY3 PLCB1 PHIP LTV1 IARS1 RPAP3 DZIP3 TTC5 WDHD1 SLC38A1 NCAM1 RPAP2 HERC1 CDK17 DEK MAP3K7 HERC2 PAK1 ZNG1E TRPC4AP DBT ZNF638 ZNF155 PGAP1 BIRC2 CARS2 MRPS5 PSMA1 PTPN13 CCDC93 NOPCHAP1

Column: 13229_2023_554_MOESM5_ESM.xls-Table_S18_Deneault_Neurons_FL_L1_-_host_gene_correlation-Gene
Genes (97): NKAIN3 AP3B1 CCDC90B ZNG1E RPAP2 MYCBP2 NOPCHAP1 TM2D3 CDK17 ELAPOR2 TRPC4AP RFX7 ZNF638 LRP2 FAM228B PSMA1 CCSER1 ANO10 PHLPP1 PTPN13 SYT1 SMG1 GLYATL2 PLCB1 SPOCK3 HEXB FAR2 NDUFA9 DEK BCAS3 TRIM24 KIF7 WDHD1 PRRC2C SUCO USP47 SLC38A1 DBT XPR1 IARS1 OTUD7B EPHB1 TSHZ2 PTPRD HERC2 IGSF1 HERC1 ZNF155 RB1 ITGB1 FERRY3 CCDC93 SLC30A9 CARS2 MKLN1 RAD54L2 BRD7 MRPS5 PHIP YIPF6 UBR5 POU6F2 PAK1 INTU PTGFRN HGSNAT ATM C11orf65 SPATA7 MYO6 METTL6 TTC5 ANKHD1 PGAP1 DZIP3 ZNF69 APBA1 LTV1 PACRGL LRBA DCTN4 MAP3K7 CFAP20DC JRKL KCNIP4 USP9Y DECR1 ZNF780B NCAM1 BIRC2 ANKHD1-EIF4EBP3 MARK1 SNX13 FDFT1 ZNF66 RPAP3 SCAMP1
